Paper: PMC6414441
Source: Rummagene, which extracts columns of genes from supplementary tables. Genes are given as human symbols even where the study used another organism, and not in the table's order.

Column: fimmu-10-00388.nxml--Candidate_gene
Caption: disease-associated loci, multiple overlapping loci have been identified with pathogen-induced positive selection loci (6–12) (**Table 1**)  List of identified genes identified in Autoimmune/Allergic Disease by GWAS overlapping with implicated pathogen-associated positive selection lociFUT2TRIM65HLA-DRB1IFN-GammaIL-12BIL-21RIL-23RTLR5TYK2SNRPCUHRF1BP1IL12RB2NOD2HLA-DQB1STAT4APOL1
Genes (13): APOL1, STAT4, IL12B, SNRPC, BLTP3A, FUT2, TLR5, HLA-DRB1, TYK2, TRIM65, NOD2, IL12RB2, HLA-DQB1
